Paper: PMC12247446
Source: Rummagene, which extracts columns of genes from supplementary tables. Genes are given as human symbols even where the study used another organism, and not in the table's order.

Column: EAP-35-e70058.nxml-TABLE_2-Gene_code
Genes (15): ARRDC2 ATP5MC3 CCL19 CCL4 CLEC4E FKBP5 GLUL HERC6 HSPA1A LGALS3 MFHAS1 MMP13 MRPL40 MX1 NAMPT

Column: EAP-35-e70058-s001.pdf-1-HSP90a-15
Genes (10): ATP5MC3 CLEC4E FKBP5 GLUL HERC6 HSPA1A LGALS3 MFHAS1 MMP13 MX1
